Paper: PMC12077909
Source: Rummagene, which extracts columns of genes from supplementary tables. Genes are given as human symbols even where the study used another organism, and not in the table's order.

Column: jci-135-185783-s167.pdf-14-BFAR
Genes (16): ZNF707, UBE2D1, ORC2, SAMSN1, PYCARD, ZAP70, PACSIN2, ITGA4, CD3E, EDA2R, NUCB2, CXCL5, HSH2D, CASP8AP2, CASP14, HECTD3

Column: jci-135-185783-s169.xlsx-Fig_1C-Unnamed_1
Genes (39): NOTCH1, CCND2, HSPA9, BMP1, KAT8, NOTCH2, RNF43, TERT, KAT2A, HDAC2, ALDH1A1, FOXA2, CCNA2, AXIN1, SOX2, LGR5, ZNRF3, FGF1, OLFM4, NUMB, CCND1, CDK6, LRATD1, CCNE1, WNT1, SOX9, FGF2, EPHB2, AXIN2, NEUROG2, SLC12A2, CDCA7, SOX1, JAG1, ETS2, GPX2, BMI1, MYC, DKC1

Column: jci-135-185783-s169.xlsx-Fig_2A-Unnamed_1
Genes (83): NAIP, BFAR, RIPK2, BCL2L11, HRK, CYCS, NOD1, CRADD, BCL2L2, BAX, BNIP2, TNFRSF11B, FADD, CASP6, CASP14, CASP3, MCL1, APAF1, CFLAR, CD40LG, TNFSF8, BAD, BIK, CASP7, TP53BP2, BRAF, PYCARD, TNFRSF25, BCL2L1, CD70, BIRC3, FAS, CD40, NFKB1, ABL1, IGF1R, BNIP3, BAG1, BAK1, TRAF2, LTBR, TNFRSF10B, DAPK1, CASP8, BIRC2, XIAP, BCL2, DFFA, BCL10, CASP4, TNFRSF10A, GADD45A, TRADD, NOL3, DIABLO, TNF, TRAF3, TNFSF10, TP73, BAG3, TNFRSF21, CASP2, BNIP3L, BID, IL10, AKT1, TNFRSF1A, CASP10, CASP1, CD27, BIRC6, TNFRSF9, AIFM1, FASLG, CIDEB, BCL2A1, CASP5, CIDEA, TNFRSF1B, TP53, CASP9, BIRC5, BCL2L10
